Paper: PMC5399597
Source: Rummagene, which extracts columns of genes from supplementary tables. Genes are given as human symbols even where the study used another organism, and not in the table's order.

Column: thnov07p1333s2.xls-MS-based_proteomics_data-Gene_name
Caption: Supplementary table S1  Click here for additional data file
Genes (336): RPL15, THBS4, BSG, IGFALS, IGF2BP1, HGD, SULT1C2, ITIH2, HABP2, KLHL25, LTF, RPL35, H4C1, ADK, EEF1AKMT1, CCNI, SCYL2, CCT2, RPL5, MSN, RPS11, TAGLN2, LDHB, RPL36, RPS14, ALDH1L1, RPL7A, CCT8, FTH1, BLVRB, MGAM, CLTC, FLNA, IGF2R, AKR1B1, C4A, ALDH9A1, CFL1, RPS2, AKR1A1, CORO1A, FMOD, RPL10, PPIA, RPL14, APOC3, RPL12, TUBB1, UBE2NL, UBE2D3, MYH9, NEK1, ACTR3, LUM, ALDOB, CCT5, PSMD2, LDHA, TUBB4B, RPL22, PHGDH, JCHAIN, EHD3, GLA, PGAM1, PARVA, RPL7, HNRNPH1, C7, RPL3, RPS3, RPS18, TUBA4A, VTN, FASN, PSMC6, HSP90AA1, BLMH, KRT1, RPS9, ALDOC, SERPIND1, BRWD3, FBLN1, DYNC1H1, COL6A3, GAPDH, TUBA1C, RPL10A, MYO5A, RUVBL1, RPL18A, CP, DMBT1, CPLANE1, ANXA2, GSN, HSPB1, YWHAZ, PGK1, H1-2, ENO3, KLHL9, RPL32, CPA1, ANXA11, MAPRE2, COL18A1, RPL28, RPS3A, CBR1, CPNE8, HGFAC, CD9, F2, HBG2, F9, FN1, RAC2, COL6A1, SERPINC1, SERPINF2, FAU, RAB14, CLIC4, RPS27, CKB, TCP1, RACK1, RPSA, B4GAT1, CPN1, ALDH8A1, PZP, RPL27, PSMA7, ANP32E, DPP3, SMC3, RAP1B, SDHD, RPS16, SCAMP3, RPL4, EDIL3, F10, RPS29, PDCD6IP, CKM, IDH1, RPL23, RPS6, RPS26, OGN, AMY2B, ALB, FGB, DHX9, RPL22L1, SERPINH1, CPNE1, PDCD6, COL5A1, RPS28, MIF, ACO1, PARP1, TSPAN6, PCLO, UBA1, HSP90AB1, SERPINF1, THBS1, SUPT16H, MAT2A, DPYSL2, CLIC1, ALDOA, RAB11A, VASN, YBX1, APOE, RPL9, ANXA5, RPS10, RPL13A, RPS15A, ACTC1, RPS7, HBA1, RPL36A, YWHAB, FERMT3, AFP, F5, GALK1, C8B, RPL8, HP, RPL23A, PFN1, CCT4, RAB5C, ILK, EEF2, ITIH4, LGALS3BP, RPLP2, APOA4, CSNK2A1, TIE1, CCT7, PKM, TUBB, RPS21, UGP2, SERPINA10, VCP, RAN, RPLP1, PGLYRP2, ITIH1, BANF1, RPL29, GSTM2, HNRNPC, GSTA3, GPX3, RPL24, RPLP0, RPS12, LRP1, KRT10, RPS4X, AHCY, RTCB, ATP1B3, RPS20, FAM120C, TF, TLN1, ACTN4, RPS24, PSMA1, RPL18, RPS5, C5, EIF4A1, ITIH3, EEF1A1, KPNB1, SERBP1, WDR1, HNRNPA1, RPL31, RPL19, VASP, GC, RPS27A, TSG101, RPL11, TPI1, LCAT, RPL13, EXT2, PON1, MAGEB2, CD81, GSTP1, UNC80, ACTG1, PGM1, RGN, ENO1, PLG, HSPG2, CHPT1, RPS13, AHSG, HPD, PRDX6, YWHAE, ACP1, SERPINA7, THBS3, RPL26, TGFBI, FGA, SHBG, ATIC, RBP4, TFRC, PLS3, FGG, COL10A1, ADAMTS13, RPL38, RPL17, ANLN, SDCBP, RPS15, H2BC26, CLEC11A, HSPA5, EEF1G, RSU1, HSPA8, RPS8, CNTN1, HBB, H2BC15, ERP44, A2M, PLEK, RPL6, COMP, H3-4, GPI, VIM, MRC2, TMPRSS11D, GPC3, H2AC12, DARS1, RPS19, HSPA1A, COL1A1, C9, C3, RPS25, CAP1, EXT1, RPS17, PYGL, RPL27A, ACLY
